Paper: PMC5993207
Gene lists read by software from the paper's tables and supplementary files (Rummagene). Names were converted to human gene symbols, whatever the organism studied; row order is not kept.

Column: main.nxml--Gene_Symbol
Caption: et al., 2012, SHH (Chen et al., 2010), and ZEB2 (Cai et al., 2012) (**Table 3**)  Enriched Genes within a Short Range of TUC338-Binding Sites and Associated with Cell Proliferation in Hepatocellular CancerE2F1MXD1STILSH2D2ABOP1CCKBRCYR61DAB2EGFREMP2ERCC1FOXC1GFI1BLAMA5OSMPES1SHHZEB2
Genes (18): BOP1, CCKBR, CCN1, DAB2, E2F1, EGFR, EMP2, ERCC1, FOXC1, GFI1B, LAMA5, MXD1, OSM, PES1, SH2D2A, SHH, STIL, ZEB2
